Paper: PMC11157497
Source: Rummagene, which extracts columns of genes from supplementary tables. Genes are given as human symbols even where the study used another organism, and not in the table's order.

Column: RMB2-23-e12587-s001.docx-0-Gene_symbol
Genes (6): UBC GREM1 AREG HAS2 TRPM7 CDC42

Column: RMB2-23-e12587-s001.docx-1-Gene
Genes (5): HAS2 CDC42 AREG GREM1 TRPM7
